Paper: PMC8074760
Gene lists read by software from the paper's tables and supplementary files (Rummagene). Names were converted to human gene symbols, whatever the organism studied; row order is not kept.

Column: cells-10-00963.nxml--Gene
Caption: exception of epidermal growth factor (EGF), which was downregulated by 81% (Figure 7a and **Table 3**)  List of differentially expressed proteins using a cytokine proteome arrayD1C2E4F10F11H12D8D9D10I3D12E12H4D3C10C11C9F12J4I1H5B10C3I10B9D4G7B11
Genes (23): ADAMTS6, BGN, BMP4, BMP6, CLDN1, CXCL10, CXCL5, CXCL6, CXCL8, EFEMP1, IL1A, IL1B, IL32, JAG1, LAMB3, LEPR, LPAR1, LTBP1, PLAU, SERPINA3, SERPINE1, TGFB2, VEGFC

Column: cells-10-00963.nxml--Array_Coordinates
Genes (9): C12orf57, C9, DIO3, ELSPBP1, ENPP3, F11, F12, MSH5, USE1
